Paper: PMC10906483
Gene lists read by software from the paper's tables and supplementary files (Rummagene). Names were converted to human gene symbols, whatever the organism studied; row order is not kept.

Column: jf3c06607_si_003.xlsx-Decarboxylases-File_ID
Genes (8): F3, F8, F9, F2, F5, F7, F12, ATP5PF

Column: jf3c06607_si_008.xlsx-Complete_Peptide_Biomarkers-File_ID
Genes (9): F2, F5, F8, F12, ATP5PF, F3, F9, F10, F7

Column: jf3c06607_si_008.xlsx-Complete_Peptide_Biomarkers-File_ID_1
Genes (8): F9, F8, ATP5PF, F3, F12, F10, F7, F2
